Paper: PMC11923273
Source: Rummagene, which extracts columns of genes from supplementary tables. Genes are given as human symbols even where the study used another organism, and not in the table's order.

Column: 42003_2025_7918_MOESM1_ESM.docx-1-Gene_Mouse
Genes (8): EBI3 FABP4 HDAC6 HDAC3 HDAC1 HDAC4 HDAC9 HDAC11

Column: 42003_2025_7918_MOESM2_ESM.xlsx-Fig_1DE-Unnamed_0
Genes (219): VEGFD LMO3 KCNB1 GDF15 SLC19A3 MGP NEK2 TMEM37 NANOS1 GPC3 HCAR2 PRELP ZNF704 SEMA3G MMP16 CDCP1 CCNB2 AKR1C1 CYB5A KCNIP2 PPARGC1A ACSL5 HTR2A IL6 SLC7A8 CES1 C11orf96 PLIN4 KRT18 TRARG1 PCLAF NEDD9 PMAIP1 PLIN5 A2M SPON1 KCNMA1 SCARA5 PCSK1 RRAD PRKAR2B PDE4D ABCD2 HSD11B1 GCHFR ACSF2 LPL PRR15 MOB3B UHRF1 FSD1 PLAAT3 COL13A1 UCP2 AKR1C2 KIAA0040 CEBPA FGFR2 MTARC1 PRSS12 PPP1R1A DEPDC1 TMEM154 HPD RBP4 SEL1L3 LVRN DTX1 C14orf180 VASH2 BIRC5 GLUL PPM1L ADRA1A SORT1 MYBL2 RAB39B FZD4 PDK4 TSPAN15 PLEK2 MXRA5 PTGER3 TPRG1 HP GYG2 IQGAP3 CDC20 MND1 GPT HTRA3 THRSP RASAL1 HAVCR2 APCDD1 CCDC69 TLE2 TF STOX1 EPHA2 ACVR1C CARD10 PLAAT5 SFRP4 FRMPD4 PDE3B PNPLA2 CHL1 MAOB MAP3K7CL AQP3 CALCRL RSPO3 PLXNA4 FABP4 ELOVL3 TMEM150C TMEM132C ACHE AOC3 ZNF365 RFX8 FMOD AQP7 ANGPTL1 CDO1 DLGAP5 IGFBP5 CENPA NES RTN4RL1 SUSD3 PRSS3 MKI67 AOC2 TK1 PALMD EDNRB CNTFR ASPM RASSF4 CKMT1A PC CHAC1 ROBO4 ALPK2 LGALS12 ADAMTS9 RAP1GAP DPT ADIPOQ IL27RA CLSTN2 PLIN1 GPBAR1 SLC40A1 GPD1 CKMT1B AGT ZBED3 CFD KCNK3 GPAM GPX3 SOX4 SESN3 PRXL2A MYH15 GHR GAS1 ACER2 PYCR1 IGF1 KLF15 TMEM170B HMMR LONRF2 PDE8B LIPE SRCIN1 RIN3 ALDH1L1 SH2D4A COL4A1 KLB POU2F2 VTN TOR4A SYT12 MEDAG RETREG1 MMP1 CDKN1C RASD1 GPD1L DEPP1 OCIAD2 RNF150 ELFN2 GLP2R CEMIP SLC2A4 SIK2 SLC38A5 AZGP1 SFRP2 DGAT2 CHI3L2 KRT19 MYOM1 ADRA2A ATP1A2 CMKLR2 ACACB MLXIPL NR4A3 MYH14 PRR11 SORBS1

Column: 42003_2025_7918_MOESM2_ESM.xlsx-Fig_4A-Unnamed_0
Genes (6): HDAC4 HDAC3 HDAC6 HDAC1 HDAC11 HDAC9
